Source: Rummagene, which extracts columns of genes from supplementary tables. Genes are given as human symbols even where the study used another organism, and not in the table's order.

Genes (1991): ENKD1, ACYP1, FXR1, AGPS, KCNC3, ZNF320, DTWD1, FLG, SLAMF1, BIN1, ZNF655, CKAP2, ZNF20, PLCB4, RTKN, PAX7, QTMAN, RCOR3, NGFR, EFCC1, MAP3K4, ZBTB20, WDFY3, RELL1, IPO8, FKBP6, ZNF696, SRP14, BRD3, SLN, PRKX, LRATD2, MYL1, NDST1, CYP2J2, KRTAP10-12, TTC24, RFLNA, ERFE, H2AZ2, CXCR4, FAM117A, PPP2R3B, PGPEP1, SMYD4, SPECC1, DIP2B, KLHDC4, FBXL17, WBP1, FAM229B, IFITM10, STRN3, TSPAN7, CLDND1, BMF, AK9, UGT2B4, TNNT3, PARP11, ZNF92, ZNF197, C16orf86, TSPAN15, CECR2, MYF6, CSRP2, CNPY1, ICOSLG, MROH7, MED24, SLC29A4, STK17B, ZNF280A, ZNF366, TCF12, CHRM3, PNMA8A, POMGNT1, VEZF1, STOX1, AGAP3, KCNJ12, KIF1B, MRS2, RARRES2, COQ10A, ALDH1B1, SLC25A27, RTKN2, XG, AIRE, ZNF273, SCT, RGS12, TMEM169, CMYA5, TSC22D2, ADSS1, PCDHGC3, SMARCD3, PKM, CD2BP2, PANK3, SCN4A, PARP6, MTURN, GKAP1, MAGEF1, CPNE9, GBP2, PALM, WDR86, ZNF177, NOTCH1, CYB5R4, SLC16A2, TRIM54, ZNF850, CCDC88C, ZSCAN31, PRICKLE2, GSE1, ZNF420, ATP1A2, SKP1, CHORDC1, LIMCH1, NONO, ZNF699, PALMD, NANOS3, F7, LBH, SH2D6, TSPAN2, MALT1, PRPF18, PCDHB9, CDC14B, SEMA6B, CHRNA4, IK, KMT5C, MYH13, FXYD7, PALLD, MFSD2A, NRXN2, SMYD1, ZNF331, COXFA4, EIF4EBP2, CST6, RBL2, RFX7, IP6K3, TMEM71, ALAS2, PARD3, KLHL24, NAP1L1, RMDN2, PHETA1, EPDR1, NUDT6, CYTH1, AGRP, ZNF438, RBFOX1, KCNMB4, TMEM98, MYCBP, GAL, TMEM182, RPA2, PLXDC2, COL6A6, PPM1F, BBS12, SPRY2, IRX5, COIL, MRAS, TTC39C, CDC14C, MRPL51, NLGN4X, AMOTL1, TCOF1, ZAN, GLS, PRMT2, TMEM150A, TNPO1, TIAM1, LIMA1, PPIP5K1, CSRP3, EEF1A2, FBXL7, FGF9, ZSCAN29, SARDH, KLHDC2, TMEM120B, FGF11, ASPRV1, MYL4, NTN1, GOPC, FBXW10B, NKRF, FMNL1, STON2, DCAF12, ZNF106, FMR1, CDC42EP3, GXYLT1, SYT2, ZSWIM6, NAA50, VAC14, UBE2Q2, KIAA1549, TENM4, SRPK3, FPGS, STAC3, HAS1, DCTN4, TTLL7, CIMIP6, KREMEN2, TRIM72, CSGALNACT2, RASSF4, FGR, TDRD6, PPP1R14B, PGAM2, TRIM9, PLCG1, ZNF813, AKNA, FBXO41, SNRPN, WDR70, TJAP1, ZNF799, ARPP21, WDR5, CLDN5, TCP10L, HEXD, USP18, AMZ2, KRTAP5-8, SCRN3, MLXIPL, SLC6A16, RO60, GGCX, KREMEN1, UBE2H, MYO5A, HAUS6, ARHGEF18, LEAP2, GYG2, SSBP2, KRTAP9-1, PLAU, ATP8A2, AASDHPPT, CDK6, NECTIN4, CRMP1, RGL4, ANKK1, NELFA, BCOR, RIPOR2, TMEM123, ZNF184, TMOD2, RAMP1, JPH2, PEG3, KIF5B, ATP6V1B2, EPHA2, IFFO2, CCNJ, ZDHHC15, CXXC5, CENPP, SMG6, ZNF521, CAMK2A, CYB5R1, NTNG2, PNPLA2, SLC6A13, ZFP14, RTF1, DPYSL5, CSF1, ZSCAN18, CREG1, TG, ALMS1, INPPL1, ARHGAP27, ZNF189, EYA2, HS3ST5, RAB11FIP3, GLB1L2, TOM1L1, CLOCK, C1QTNF5, NUDT16L1, CCDC3, REST, STXBP6, LCE5A, OLFML2A, ZNF676, NRL, HERPUD2, MVK, GNPAT, TMC7, FETUB, HDAC6, LSP1, LDB3, SMARCC2, TRIM55, S100A4, CSDC2, LARP7, SGCG, FXYD6, KCNE5, L1CAM, JUN, SBDS, ZNRF3, SMARCA4, NPPC, TEAD2, DNASE1L2, INPP5K, KCNN3, TMA7, GPRC5C, H1-2, AQP3, SHF, P4HA2, ZNF821, RBBP4, TUBA8, RAB40B, MYL5, ZNF626, MSX1, HID1, ULK4, PBXIP1, PMEPA1, TBX1, SPACA3, GPM6B, SH3BGR, NOD2, TMEM205, UBL3, HCST, RREB1, STX4, H3-3A, GLE1, NINJ2, CORO7, KIF1A, GAREM1, DOCK9, CDC25B, F13A1, PTDSS2, CRTC3, AMDHD1, PAG1, LARGE2, PCDH19, SMIM5, PAPSS1, SHISA9, MXRA5, RTN2, FITM1, PNMA1, DEPDC7, TMPRSS5, UBE3D, GRK2, HERPUD1, ARHGAP4, TGFB2, GTF2I, COG2, CNTRL, MIEF2, PLEKHB2, DOK3, PNPLA3, UBN1, ATP6V1A, CIAO2B, SLC25A13, CDC42EP1, ODAD4, PSD2, CELF2, MPP7, RAB11FIP5, DLX3, MARCKSL1, IQCH, MYLK, ROBO4, FAM120C, CAMTA1, ABLIM2, SULF2, CAMK2N1, SGCD, CHRM2, SLC44A1, CCNY, GCGR, MAPKAP1, ZNF680, SACS, DUSP10, PHC2, EIF3A, BEND7, PROX1, CCDC9B, RMND5A, ZNF551, SACK1E, TMEM120A, TMEM67, ST8SIA2, IGDCC4, ATP2A1, MAP4K4, OR1L6, ARHGAP32, ACOXL, ZNF614, NPNT, PARD6G, TNNI3, VCAN, MYH2, ZNF646, SMIM43, PADI2, PIGC, TMEM63C, TSPAN33, RNF181, ZNF165, IRF7, FMO5, ZNF852, ASB5, GTF2IRD1, LCTL, RBP1, SLC19A2, ADORA1, GALNT18, HSPB2, HSD11B2, MARCHF3, ATP8A1, ZNF638, HSD17B8, STRIP2, CEACAM16, ZMAT3, TTC12, GALNT14, LIPI, RBM44, HSD17B7, CACNA1E, MLH3, ZNF100, MAP1A, GALM, TMEM108, SELENOP, STXBP4, ZPLD1, ANKRD2, HSD3B7, PRR18, MADD, EPB41L4A, ARHGAP39, EDA2R, MROH8, ZNF254, FGD3, MYBPH, SSBP3, HS6ST2, CYSRT1, FGGY, NPAS3, NRCAM, ASPA, RNF214, CSDE1, NUP42, HMOX1, EGLN3, ACBD5, ZNF382, SMPX, SUPT7L, PIK3R4, MRC2, AIF1L, PM20D2, NUMA1, UBE3A, ICAM4, RASL11B, TAF1A, MYOM2, CBX7, PTTG1IP, TAL2, HOOK2, NKX3-1, USP9X, CHRNA1, PIEZO2, KRTAP10-8, ZNF776, SYTL2, TMEM132A, ANKRD63, PTCHD4, DNMT3L, IQCK, MYO7B, DDX27, RRAD, BRD1, PIGQ, MAN2A2, FAM78A, SH2B2, MYH3, RYR1, CCDC88A, SORBS1, GASK1B, PTPRU, OSBPL10, PYGL, VAPB, RXRG, ZNF208, DUSP3, CCNG2, FER1L6, SFRP5, POR, VWCE, PTPN21, DYNLT3, VDR, SERPINF1, ATP1B1, ALPK3, POU3F2, INPP5D, PITX2, BKGD, MTSS2, IL32, TCAF1, ERCC4, C2CD4C, ZNF497, KIAA1217, DENND2B, TCF3, DUSP4, NACA2, MYH8, USP12, APOBEC2, C1QL2, MED25, DMPK, ZNF268, RASGRF2, PTGR3, C2CD3, PTOV1, PPP1R9A, RABGAP1L, KIF9, MACF1, DISC1, SERTAD2, GIGYF2, STRADB, ZNF202, MAT2A, ZNF556, KLHL31, USP2, SCAPER, PHLDB2, RUNX1, RCSD1, XRCC4, SYT1, KIF13A, SCRIB, PPP1R27, SIRT2, NEB, CANX, PRR5, MAP7D1, SORCS1, ZNF529, CSNK1E, MTMR9, DKK3, ZFYVE16, PRRT4, CD7, ZBTB43, PLXDC1, RTL10, LILRB4, HRC, WFDC10B, ASAP3, ADGRA1, TMTC4, CEP68, ZNF534, MSS51, C2orf68, GSAP, TNNT1, AVPR2, DIO2, NFYA, CDC42SE2, TOX2, ASIP, MPO, UCP2, ARHGEF4, HSPB3, CDKN2A, ZC3H14, MYH7B, HOXB2, MNAT1, H3C6, ACYP2, GBX2, HGFAC, KLF16, SIPA1L2, RALGPS2, HEYL, SFXN3, CMIP, NPB, DBNDD1, SCN10A, SOS2, ARPP19, ZNF506, HOXB6, BLTP3B, OBSCN, STK32C, SERINC2, EHD1, NIPBL, LCOR, ING4, HTATSF1, MYL2, KIAA1958, LRRC8B, LMTK3, RNF44, RINL, MYBPC2, TYW1, ELN, POLR2B, NECAB3, SELENOK, SBK1, CYLD, COL25A1, PDGFA, ADGRB1, KIF24, GRAMD4, LIMK1, FLRT3, TNRC6B, FGFBP2, ZFYVE26, PTK6, C21orf91, PDE6A, EDC4, GAD1, SEBOX, RBBP6, PDZD2, ANGPTL7, COL19A1, COL10A1, CMTM3, CYP27A1, KCNB1, SNN, ZNF7, SP6, KCNU1, ATRX, CKB, PTK7, TBC1D9, SLC29A1, SLC1A3, DAPK2, TMEM38B, VPS72, ACADSB, C19orf47, DLG2, RBM4, KLF12, YWHAQ, GPR137C, KLF10, DSEL, TMCC3, EVI2A, RBKS, RTF2, TBL1X, ZNF738, CREB1, EP400, TMEM178A, CD4, FAM13C, RRAGD, MTX3, PCDHB14, ADAMTS4, TTC9, CNTF, ENPP1, TAMALIN, RPAP2, TSTD1, EYA1, ABCA7, EFCAB6, ZBTB5, DERA, SYTL3, TECTA, IGSF8, SPATA13, PRICKLE1, LAPTM5, SLC8A3, RAB11FIP4, ABCC5, LANCL2, ABCB11, SCAI, PDZK1, LPAR4, GPBP1L1, FLOT1, PCBP4, NCAM1, ZNF573, GPD1L, ACTR3C, LCN15, PLA2G4C, TCF4, ZNF492, VASH1, TNNI1, CFAP410, STOX2, SIX1, DNAH14, POPDC3, NNMT, LRRC1, SYNDIG1, ZBTB18, NUDT14, HCFC2, LARGE1, GRAP, ALDH7A1, GNPTAB, FRMPD1, CASK, SETMAR, ADGRE2, PRXL2A, MKKS, GAL3ST1, PECAM1, ARHGEF6, LFNG, CYRIA, PCDHB16, HIPK1, STX18, MCF2L, CRTAC1, TMEM50A, TMEM79, RAPSN, BACE2, NODAL, KPRP, SLC31A2, CHRD, POTEF, APOA1, ERI2, CASP6, SPATA9, SEMA6A, ADAMTSL3, ADARB1, SLC2A11, CELA2B, ZC3H12B, LRATD1, FNDC1, FAM53B, MGST2, NMNAT3, TSPAN9, HSPG2, H3-4, BEST3, LRRC75B, ASS1, SDC3, LCE3A, CD83, CD82, CDAN1, GPR160, KLF11, SLF2, TNS3, CUX1, ACTRT1, MECOM, FAM76A, SPATA18, HDAC2, AHCYL2, C1orf56, COX15, ZNF107, GNG2, ITPKA, IGLL5, NSG1, RASL10A, S100A2, CDH13, ACAA2, FLNC, TTN, PTPN12, DEFB103B, HTR3E, CFH, TIAM2, ZNF589, TIMMDC1, PRKACB, AVPI1, CHRNB1, MAFB, HAS2, TNFAIP2, MOSPD1, FOLR1, ZNF266, DAPL1, CCNL2, NDUFC2, ZNF729, DNAJB4, CTNNB1, GAS1, ZFAND6, USP54, CAPRIN1, GOLGA7B, CABP7, MORC3, FUT3, SHD, AR, TESK1, PDLIM4, NLRP14, GFM2, SPATS2L, SLC12A7, MBTD1, LHX6, FAAH, TRIM3, MYPN, GALNT7, ZKSCAN1, ITGB7, VAV2, TEX19, XIRP2, NPTX2, RANBP9, PPCDC, ABHD2, ADGRG1, GRIK4, SIAH1, ACTN2, SOX9, AKAP13, CUL5, LRRC39, PTGER3, KCNQ1, ELOVL3, FZD3, C1QTNF3, ARMC7, RSPH4A, CHIT1, OCIAD1, CLN8, POPDC1, MLLT6, NGEF, UNC45B, HSPB8, LEFTY1, PLEKHA6, SNORC, MARCHF1, DNAAF11, ZIM2, ARK2N, COX17, SPNS2, PDPN, PHC3, CCDC141, PALS1, MOG, ACVR2A, PRPS1L1, BAG1, RCBTB2, KBTBD11, ANKS6, CDK5R1, SLC46A3, MARCHF7, HNMT, LUM, TAF8, CCDC30, PRDX6, TSPAN18, DCAF5, ANK1, ARHGAP9, SLC38A4, TMEM94, PYGO2, TDP1, THTPA, CHDH, RALA, CHST3, CBFA2T3, PRR23B, KCNH2, VDAC3, ODAPH, LAD1, GXYLT2, MTF2, MATR3, ZNF77, PPP4R3A, ODC1, ANTXR1, PKNOX2, GATM, SHISAL1, TOB1, ADPRH, XIRP1, CHD3, NUP93, FIGN, WDR27, SLC44A2, UBQLN4, THSD1, WNK1, RPS6KA5, IPMK, CERS6, NFATC1, TMEM170B, MMP11, GRAMD1B, SLC7A4, BAZ2B, THBD, ADAM19, APEX1, TMCC1, ASAP2, ATAD2B, STIM2, EPHB3, TARS2, C5orf63, DLL1, ZBTB24, RUNX2, EPHB4, BSDC1, TMT1B, HTRA1, CYFIP2, AKAP8L, TNIP1, SPTSSA, TMOD1, TGIF2, FBP1, RTTN, NRAP, CERS1, PBRM1, MEGF10, DYSF, FAHD2A, SH2B1, PARN, GPALPP1, HDAC4, TRAPPC13, DRAXIN, PGF, CHD4, ZNF667, ADAMTS5, WDR47, ZNF536, MTHFD2L, RRM2B, CAT, LDLRAD4, DMBT1, BNC1, RHOBTB1, POLM, ZNF365, FMNL3, TMOD4, RPL37, ZNF555, CYYR1, NEDD4L, CCNA1, ZNF853, LNX1, SCN3B, NCOA1, EMP2, ADAMTSL2, CHADL, USP39, ZHX3, LRRC17, ATP6V1G3, SC5D, SGCB, BLVRA, BAIAP2, MYCN, EBF3, NEURL2, KALRN, KLHL25, SLC2A4RG, C1orf21, CD24, FRA10AC1, GPR153, SHLD1, ZNF608, ODAD2, MLLT11, SLC16A5, ZNF124, RIMBP3, PCDHGB1, MEX3A, FABP3, TLNRD1, CCP110, IGDCC3, INTS4, ZMYM2, GRAMD2B, IVNS1ABP, BCAR3, SLC7A8, ARHGAP28, LCE3B, ANKRD1, IRX3, MMP19, EXD3, MIMS2, GTF2F2, CNBP, ELAVL2, COL14A1, YTHDF2, UPF1, AKAP6, TNFSF4, JPH1, HJV, PHF10, ADCY7, ZNF606, ACTA1, SPATA17, MAPK8, CDH15, CFAP20, RPL39, SHANK2, OLA1, ABCB7, ZSCAN32, SOHLH2, RNF122, HEATR5B, DAAM2, SH3GLB2, PPP2R5D, ZFP41, PLEKHA7, SKP2, BPIFB4, ARB2A, SATB2, FAM47E, FHOD3, CHD7, MAL, FZR1, MYL11, KIAA0232, MYBPHL, DUSP28, KLHL41, SRL, RIOK3, MISP, BCKDK, MRTFB, PRPS1, ALDH3B1, CAPS2, CTSH, TLE4, ATOH8, TULP4, CHRNG, LMO2, ADAM17, ZNF3, ACVR2B, TAS1R1, FAM222A, SIX2, LGR6, HOMER2, RBM38, TBCA, LMOD2, C11orf58, HERC5, VANGL2, NSFL1C, NTRK3, GPRC5B, RHPN1, TXLNB, NUDT9, ALG10B, SCN5A, ZNF711, IL4R, FZD10, AHDC1, CHST15, SCRN2, THOC7, GRHL1, CCDC90B, FLVCR2, AFF2, NIN, CLSTN2, ZEB1, PGAP4, JAM2, DCLK1, ZNF596, ARHGAP24, ATF1, OLFML2B, PEBP1, PRKRA, NPHP1, VMA21, ZNF704, GALNT15, ALOX5AP, SAMD11, ZNF585B, OXER1, TOP1MT, AMZ1, TNK2, RABGAP1, FAM184B, MDK, NSMAF, EEF1AKMT1, KCNV2, DNALI1, TFDP2, FMN1, CFI, TPTE, CCNB3, LYN, CRACD, MMAB, SHC2, CADM1, MCM9, CDK18, LRRN1, EIF4G2, ANKS1A, SYNPO2L, USP22, RIMS3, PHRF1, SCG2, ANKRD13A, MTERF2, EPHB2, PDGFC, ZNF211, NPVF, GMFG, HES6, CD72, MYO1D, SORT1, MACROD2, C10orf67, PALM2AKAP2, KIF3A, SMARCE1, MYH1, HSBP1, PHF21B, MYBL1, GTF3A, AJUBA, FNBP1L, BMP7, B3GNT5, LZTS1, CDC14A, KLHL26, BEND5, NDRG2, GAL3ST4, KAT5, SPATA6, WDR35, APP, SPRYD4, KLHL30, CACNB1, POPDC2, SH3BGRL2, ZKSCAN7, CAMSAP1, OSBPL3, ANO2, OTUD1, ZNF253, ZNF730, PGRMC1, SOX8, ZSCAN9, SRBD1, HTRA3, TRIM33, RGS2, KRABD5, PRADC1, PKNOX1, SLC25A34, CARNS1, TUBA3C, VNN1, DGKD, DDR1, KLHL40, PLA1A, COBL, ARHGAP12, COMMD3, THEMIS2, ATP11A, GPC1, SLC4A5, STYK1, BTG2, ACSL4, SOX11, SET, DECR1, TF, IRS1, NIFK, ASPNAT, COL20A1, ZNF462, MEF2D, ZNF583, FCGRT, MRPL32, TSPAN12, STAM, CMTR2, STK11, LONRF3, CCND2, TNNI2, MYO5B, PKIA, DRC4, C8orf34, TFCP2, MYF5, TEX2, IFT38, MYL3, ZNF660, MICALL1, UQCR10, MSTN, REPIN1, LYPD6B, SPOCK2, FTSJ1, MUSK, FTO, SLC7A7, PIP4K2B, MAP4, PCDHB10, TGFBRAP1, APC, OTUD4, LCN1, MYO5C, SLC4A2, NPPA, BLCAP, HSPA4L, REEP1, KCNJ6, TRIM8, TOM1L2, VGLL2, ZNF668, SH3GLB1, RB1CC1, UAP1L1, TNNC2, CFAP70, C1QL4, SULT2B1, SBNO1, ENPP4, CHN1, OR7G1, PLD5, FSHR, STAMBP, BAG6, TMEM119, LIMK2, CDKL3, ZNF474, ST8SIA5, PCM1, PLXNA1, HOXB4, TBC1D10A, CACNG1, ZNF454, NCBP2, SMARCAD1, SRRM1, OSBPL6, CASD1, ZBTB46, MYT1, NXT1, RBM20, MYL10, TNIK, MEF2C, LONRF1, CALHM3, MLIP, PPCS, CACNA1S, PUM1, MME, COX6A2, RASA1, EOGT, PDLIM7, CCDC34, GIT2, CRNN, TATDN1, DES, NEDD4, NES, CCDC14, FGFR2, PCDHB13, KIAA0319L, CPEB1, ABTB3, TP53RK, MPDZ, HEY1, RAP2B, DENND5B, EYA4, BMPR2, C6orf15, PACSIN1, PGM2L1, ATXN1, GALNT17, ADAMTS9, IGSF22, KMT2C, PCGF3, MIA3, GP1BB, LDLRAD3, PGBD5, EAPP, TEAD4, ABL1, ESYT3, ZRANB3, ZBTB8A, DNASE1L1, TBC1D2B, UNG, ABLIM3, ACACB, ZNF22, AUTS2, ELMOD3, PLXNB2, PCBP3, IGF2, PDLIM3, DVL2, ZNF260, NTM, MYO18A, JAM3, EXOC3L4, TMEM233, ITGB2, ANKRD18A, MAPKAPK3, ABTB2, UBB, RBM24, RBM8A, AP4M1, GTF2E1, SGCA, C4orf46, RYR3, ECHS1, TERF2IP, EPHA4, TNFRSF9, NEXN, FGFR4, MAPDA, CELSR2, POU4F1, RNMT, ZNF493, CPSF7, UBALD2, SHISA2, STARD13, ADAMTSL1, RB1, SMARCC1, TYW1B, HES2, CAPZB, ENTREP1, ZNF446, TP53BP1, IMPA2, PKP1, MYOM3, BTBD16, MUSTN1, GNG11, ZFP2, KANK2, ZNF91, PCDH7, DNTTIP1, TOP2B, OXSR1, RNF38, SNURF, LCA5L, LIG4, PTPRC, FBXO10, FN3KRP, TP53INP1, FADS3, AGPAT5, IL21R, PTGDS, CASQ2, RNPC3, MMP2, SRRM4, FXYD4, FNDC5, ITGA6, CSTF3, ABCD4, UBA3, PCDHB15, DOK7, IGSF1, CSF1R, VAMP8, OVGP1, SIRPB1, ACADL, LMOD3, L3MBTL1, ATP2B1, YPEL5, DDO, PRR5-ARHGAP8, CFL2, BPHL, AHCYL1, FAM161A, TMTC1, PHLDA3, RAB17, ARHGEF12, TNFRSF19, SULT1C2, GADD45G, SMAD1, ADRA1B, VAMP5, CHMP1B, DNAJB5, PORCN, PCDHB2, ZNF775, BDKRB1, CLCN5, CTSD, ELMOD1, GPC2, ZEB2, FAM169A, CYRIB, SPG21, RAB15, TGOLN2, TCHH, KIF13B, ZNF181, ARMCX6, RAD21, EIF4A2, LAYN, MICU1, HDIP1, MOB1B, LAMA3, SEMA4C, SLC25A53, ANK2, ANAPC11, UPRT, MICU2, VXN, TNNC1, DLX4, ECM1, NACA, GPA33, CASS4, PHF20L1, BCL2L11, LGR4, MIB1, PPIL2, IL2RG, LRP1, SUDS3, ALDH1A1, ZNF280B, PAX3, P2RX6, RAB3IP, CEP112, OTOG, CCDC39, PIK3CD, RAI2, TSPOAP1, SMIM3, USP11, PCDHB11, ZNF302, YIPF7, ELAPOR1, SECTM1, TMSB15A, MTNAP1, CAVIN4, MYH7, ATP2A2, HSDL1, SCD5, TRIM24, TPPP3, PPARA, ASAH1, RHOF, KBTBD2, SIRT4, GMPR, INSYN2A, ITGA7, KCNK17, MYCL, HIVEP3, ZNF135, PSME4, RGS16, EXPH5, PURB, SNRNP200, EFR3B, MPP4, SRSF12, IDH3A, PCDHB8, LRRC66, TMX1, SUN2, ATAT1, MKS1, CGNL1, SNX21, CRLF1, CLYBL, METRNL, VASH2, QPRT, ZNF235, HOMER3, CASP3, POLDIP3, CTSV, PTH1R, BBS10, WIF1, TBC1D13, VPS36, ST3GAL3, VPS37B, AMY1C, XKR6, IDNK, ZNF345, STARD8, PITPNM3, EGR2, ALS2CL, HHIPL2, TACC1, TSPAN6, FOLR3, PSME3IP1, RBMS1, RASGEF1A, ZNF713, KCNJ11, SLC27A2, SGTA, JAG2, PRDM2, PITX3, HMGB3, PLXNB3, TSPAN11, SSPN, TRAF7, BCAS1, CTNNBIP1, PIK3R3, PTPRR, TACC2, KIZ, RPH3AL, ARMCX1, ZBED3, SAFB, STAT2, RAB40AL, MDFI, BDKRB2, ARSD, ARL14EP, ZNF703, PCDHB5, YPEL1, SPTB, ARMCX5, MYMK, PRKCH, NCKAP5L, CKM, USP47, SYT8, MYL6B, KCNC4, PPIA, ILDR2, LMF1, TUBB2B, F11R, PGPEP1L, QKI, DYNC2I2, STEAP3, STN1, ARL3, CDON, MYO18B, ITGB6, NFE2L3, KRT80, NR6A1, DRD2, GNAZ, SEMA6C, KDM5A, AGBL4, CAP2, KANK4, FILIP1, FAM178B, MCAM, DNAJB13, DIRAS3, GALC, NOG, RPL13, TNNT2, MYOD1, FPR1, LYNX1, PHF20, DYNC1I2, AGT, ADAMTSL4, ARHGAP42, CASZ1, PHTF1, MVB12B, CORO6, MSI2, MYH6, MYOG, SIK1, HHAT, RAPGEF1, PPFIA4, PTPRE, HGS, IFT81, C14orf132, PDZD4, BSN, LYPD6, STK25, CDK5RAP2, ZFP36L1, KDM3B, ZNF250, GRIK2, FBXO30, GPRASP2, RPAIN, KCNF1, PBX3, TOGARAM1, VMA22, PHC1, PON2, YES1, NARF, PTPRD, MAST4, ACTC1, FAM184A, DCHS1, PACSIN2, ZNF430, CRPPA, PDE2A, CAPN3, CTRB1, IL21, CDKN1C, SELPLG, CIB2, CCDC77, COPRS, EPHX2, JSRP1, CDV3, MAF, COA4, IQUB, ANKRD10, WDR81, RETREG1, B4GALNT3, EXOC7, KCNC1, ENO3, KLF5, OTUD7A, IGFBPL1, FRMD4B, USP19, AK1, TUB, COA5, CRHR1, SAMD5, NOTUM, FAM174B, ALDH4A1, BOK, HSD17B6, TIMM17B, ABAT, SNTB1, FERMT3, ADGRA3, IGFN1, PGD, PRSS50, KIFC3, SYPL2, BOC, KCNS3, PRUNE2, CUZD1, APOL4, ZNF558, COX11, C1orf50, TMED4, TMEM163, DDAH2, CHRND, CNOT6L, ZNF540, COL8A2, TMEM86A, ZNF428, NCS1, HIPK3, NHERF1, TUBA4A, PER2, RAE1
Column: mmc2.xlsx-Down_DMD_HC_CD56neg_vs_CD56pos-GeneName

Genes (1806): SLAMF9, RGS5, RAB1A, POLR3H, NHLRC4, TPM1, ARL9, SCUBE2, ZDHHC16, MAGI1, MTMR10, STX5, KLF4, ARHGAP35, IER5L, SLC22A23, MAGI2, DDAH1, PHTF2, TBPL1, EIF2AK3, TMEM184B, GNAI1, PCDHGB4, SPTLC1, PDCD1, GUCA2B, FERD3L, MEI1, DNAJC12, WWP2, METTL26, FLNB, KDELR2, KATNAL1, PLEKHJ1, CD248, DAGLA, CFDP1, RBBP5, FSD2, HIC1, COG6, RHOQ, LRRC32, CCL15, FCRLB, DOCK5, BMP1, BCO1, COL9A3, PRSS3, ID4, ATF5, PSMG4, CCDC85B, UFM1, CACNA1C, SPRED1, CFAP418, STARD4, EIF2B3, C1orf198, MFAP4, PAPSS2, PPP1R12A, FADD, THBS1, BLOC1S3, SOD3, FAS, GRK6, COXFA4L2, SMS, LPIN1, COL16A1, CD164, PHETA2, SFN, DNAJC25, NDEL1, TIMP4, GZMK, ILRUN, SEL1L3, LAMB1, ATL3, ALG1, RGS20, SHC1, NFKBIE, STAT4, YEATS2, TES, CBS, PYGB, GRPR, ENTPD6, GGACT, MATN2, IL13RA1, ACAN, ERLEC1, PKP2, KCND3, LAMA4, SERTAD4, TSPAN5, KHDC1, WDR1, NPW, KLHL13, LAMA1, NALF1, FAM167B, TMEM130, KRT16, TMEM150B, INMT, TMEM11, PDE1C, PGM3, P4HA1, UGDH, ARHGDIB, TMEM263, RNF150, MSRB3, AGA, NCOA3, PLPP3, TMEM200A, IHO1, S100P, CNTNAP5, TRAF3, MTRF1L, TPD52L1, APOL2, COTL1, C5orf63, NPR3, TRPM5, RPS6KA2, SLC35F2, B4GALNT1, POLE4, ATP5MJ, ORM2, LMTK1, HAX1, MECP2, ARHGAP29, ZNF281, OR10J5, GDF7, ARSK, MGARP, SLC20A2, HPS1, SLC17A7, WAS, CSMD2, ERGIC1, KIRREL2, SH2D5, DCT, PDE3A, SAMD14, EBF2, ABHD17A, SCRG1, YIPF2, SPDL1, TLCD1, TRIB1, HBD, CD70, MAML2, ADCY4, GJA4, COL4A2, TRIM34, SEC61B, PTPRH, MAP9, CREB3, PGBD3, FTL, SHC3, TM2D2, APOL4, HSPB6, TMEM39A, ST3GAL1, TBATA, OLFML1, UQCC5, TMEM92, METTL22, TTC16, COBLL1, SHPK, ZC3H3, PRKCB, SEC24A, LARP6, ADGRG3, FUT8, DLC1, COL4A5, SLC2A3, FST, MIGA1, CATSPERZ, NDUFV2, SASH1, CTAGE4, KCTD16, FAIM2, IFITM2, AKR1A1, WIPF1, NID2, P3H1, CDKN1B, BMP6, PLOD1, COL6A3, EPB41L2, RUBCNL, TMEM100, ANKRD27, OSR2, B4GALT4, PLCB1, TMEM240, RGL1, PTP4A2, MID2, ATXN7L1, MTMR1, KRTAP20-2, EIF4E, MFF, SEMA5A, ELP1, IFIT5, DOCK10, NR4A3, PHLDA2, STXBP2, EGFR, SVEP1, SGTB, TXLNA, CDC42EP4, PI16, RASGRP2, IFI27L2, PEAR1, SRA1, JADE1, RRBP1, OSR1, RIN3, ADCY3, CHST6, ARAP2, ZDHHC12, ICAM1, NOTCH3, STOM, WNK4, DEF8, JADE2, COL5A2, PPFIBP2, TBX2, NAALADL1, LGI3, ACP1, AKR1B10, PRMT2IP, MRGPRF, IFITM1, TACR2, SHOX2, TRIM26, PGM2, ITGA1, NLGN1, PPP1R13B, BRD4, SLC38A2, TNFAIP8, SBSPON, SIKE1, CDK14, SWI5, CPT1A, GOLPH3, RAB20, RTP4, SHBG, MORN3, TCEA1, LY6E, CNTNAP3, C17orf107, APOLD1, EPB41L4B, ARPC1B, CCDC149, PHACTR4, ITGAM, ADD3, SEC23IP, ZFYVE28, SLC2A5, TAAR5, LRRC8C, DNAJC1, IL1R1, PDGFRA, CGREF1, FN1, CHD1L, SNX3, GRIN2D, INAFM1, COG5, DMKN, KCND2, SNX6, FBXW2, FAIM, RAB3D, TCIRG1, FOXE1, CXCL3, GRIN3B, DDR2, ITGB1, PMM2, PLPPR4, FHOD1, DENND1A, TRIOBP, PRRX1, DOK5, ADGRA2, MMP23B, TEK, SP100, ARID5B, KIAA1549L, SERPINH1, ADM, EIF5AL1, KRTAP5-5, TFF3, ERICH4, LOXL4, LSM1, LYSMD4, ARMC9, ASPH, FAM241A, SVIL, BTN3A1, SLC35G2, MUC1, DIPK1B, IL7R, KCNAB2, DAGLB, GJA1, SLC35A1, KLF14, HES5, PRODH, PHACTR2, ABCA6, SNTB2, TCEAL6, LMTK2, DCBLD2, SOWAHA, CDH6, MAP1LC3A, DEFB4A, SEC61G, DUSP5, TRIM46, TXNDC5, CACNB4, SGIP1, STMN3, RHOB, UBA7, JOSD1, GLDC, UCHL1, ANOS1, MIDN, RRAS, ZNF705G, SPTBN4, ISYNA1, BATF3, MDH1, CAMKK2, COL27A1, TNP2, MYO1B, NFATC4, CCN2, ARL5B, PTGIR, TMEM204, ABCA5, LRRK1, PCYT1A, CSF2RB, FGF5, AQP8, CLSTN1, SERP2, ATP2C1, COPB2, MALSU1, FBN2, FAM91A1, IRAK3, ANXA3, DRAP1, HK2, TXN, DPY19L3, LTF, ECI2, TRANK1, HTR3A, MMP16, HHIP, ARHGAP20, NANS, GDF5, KCNK2, SERPINI1, TRIM6, XPOT, SESTD1, SLC17A5, DNAL4, TRIM11, PTCH2, KPTN, HSBP1L1, ARHGEF9, SPHK1, TWIST2, ATP5IF1, DIS3L2, AHR, CYP1B1, SLC39A14, IRX2, SCO2, SFXN1, CTBS, MGRN1, CEL, PSKH2, AMDHD2, STX11, CCR10, EEF1E1, LSM10, CASP10, CEMIP, SPCS3, SIGIRR, ALG1L2, ITSN1, ATP6V1E2, DPEP1, IGFBP6, MID1, ANKRD11, SMUG1, TNXB, EMILIN2, CALM3, MAP7D3, INPP5A, LDB2, LRRC4C, COL3A1, CORO1C, EMILIN1, HHEX, BAK1, NLRP2, C11orf24, DPYSL3, ISG20L2, BANK1, HOXD1, SH3BP4, SBSN, ACO1, LASP1, EPN2, IL26, UBASH3B, SOCS5, NSUN4, ENDOV, YWHAH, CCDC136, UBE3B, FAM162B, ZG16B, KCNK4, TXNRD1, ARF3, PDCD5, ANXA11, WASF3, AFF3, CDH18, CLIP2, CNTNAP3B, CLCC1, POM121L12, KDELR3, LYL1, PITRM1, RBFOX2, SLC7A14, LOXL3, RAVER2, TUSC3, LMF2, EPSTI1, DAAM1, CFAP97, LRRN3, ALDOC, PHKA2, PPP2R2A, VTI1B, KIR3DL2, PCDH1, MTHFD1L, KRT8, NFIL3, TANGO6, INPP5F, GOLM2, TANGO2, TCFL5, RGS4, ENG, WLS, TMEM45A, CD320, MAP6, TRIM47, SEMA6D, RAB27A, MAP3K20, ERBB4, CASP1, F3, NPTN, TSC22D4, CDH4, SLC50A1, PIP5K1C, PRAF2, NMB, ABCA8, PRDM1, CYP11A1, RNLS, RAB33A, DNMBP, LAMC2, POSTN, ITGA5, ADH1C, PAQR3, MAP3K6, RAB35, MB21D2, WDFY1, SBNO2, RUNX1T1, APOL3, CPNE7, FGF16, ETS2, MAP3K2, AAK1, KPNB1, DAD1, PLA2G4A, RMND5B, TRIB3, COL6A5, LRRC2, RASSF1, TFRC, P2RX1, STAT3, MUC4, RBCK1, SLC13A3, SYT14, LACC1, MCL1, FZD7, CCDC81, SH3RF1, TTPAL, SLC35A3, TGFBR3, AK4, SUSD1, COL21A1, ATG7, CCDC80, DTD2, OTOP2, KRT83, CXCL8, ADAMTS12, GSTO1, NQO2, POGLUT3, KRT33A, RNPEP, SYNGR3, NPHP4, MGST1, MED8, BRAF, IFI27L1, CNTNAP1, PRKAG1, SH2D2A, PLAG1, ENTPD1, ARG2, OXNAD1, FH, CBR1, HMGA2, MBNL1, PCGF5, CCL11, PEAK1, NR2F1, KIF17, RAC3, OGFR, MAP3K8, RETNLB, ORMDL3, SH3TC1, SPSB1, TRIM25, EPB41L1, SNRNP25, IFI30, ARHGAP10, CD14, USP45, SRPK1, CCDC190, SLC46A1, PRRG1, BIRC7, HLA-DPB1, VEGFA, ABHD17C, ERP29, MIER2, RUSF1, GOLIM4, KRTAP5-2, FBH1, BCL9L, IMPDH1, ARAP1, PREX1, STX12, RABAC1, ZNF215, ASPHD2, HOXD3, ADORA2B, PRTFDC1, PDSS2, SLC25A33, PELI2, POFUT3, CENPV, FOXC2, DCPH1, PLSCR4, ARHGAP17, SLC25A22, XPC, DBNDD2, RER1, DLG3, CDH2, ARHGAP25, TMOD3, EIF5A2, OAS2, AGPAT3, PGRMC2, TUBG2, PPP3CB, SYNE1, CARD16, LRRD1, BNIP3, TOMM34, DUSP14, PCYOX1L, JAK3, SERHL2, STK24, AAMDC, CAMK4, STK32B, CNST, JAZF1, PIGX, CRABP2, PPIF, SSB, MRC1, LIX1L, BCAT2, UST, MASP2, PLCL2, SLC6A9, PANX2, RCAN1, CMTM7, UGGT2, SCN9A, DLK1, SERPINB7, TJP2, ARHGEF5, PLS3, OSBPL1A, GAB1, PLPP5, SMAD3, RGS7, ABCC1, GRAMD1C, CFAP299, MRPL17, CST3, RIPK2, TSPYL2, LGALS3, ARPC3, RNF152, TAP2, MYC, TGM7, PAPPA, NTN4, MORF4L2, VEGFC, NRDC, COL4A4, SEMA4D, BICC1, ERCC1, NRXN3, TAPBP, C8orf58, SV2A, PRDX5, APOBEC3F, SEC22B, OSMR, AP2S1, MRPL21, MYPOP, PRSS12, PRRT1, MEA1, SERPINB2, REXO1, NIPSNAP1, SPEF2, DMD, ROR1, NMRAL1, SLC17A9, CREB5, METAP1, TIMP1, TPBG, EPHA5, IL6ST, PTX3, GFUS, FHL1, P3H2, EXOSC1, CA12, SPRY1, ABI3BP, ST7, PIR, COL6A1, HMGA1, PTGS1, TMEM121, TMED7-TICAM2, SELENOM, CCL20, ZFP36, NAA38, SGCE, MAB21L1, PICK1, WFS1, PDLIM2, PDP2, MAP1B, LIN7A, ARFIP2, EPS8, FBXO6, DLD, ANKRD6, DCUN1D4, IFIT2, PRDX4, FAM131B, SOBP, TMEM106A, FLOT2, GLI2, FGF1, IPO5, HELZ2, RBPMS, HGF, MEOX2, VCL, GOLT1B, LIMD1, F2RL2, ARHGEF28, TMEM52, TP53I11, AZI2, PIANP, RAB3IL1, MAP4, IFI27, ORC4, GABRB1, TNFAIP3, ANGPTL4, TTC7A, CEP120, YWHAB, CRLS1, EDEM3, RAC2, DSG2, EML3, ZNF697, NAV1, TRNP1, CDH7, CORO2B, ERO1A, LIPA, PRKD2, KRT7, RIPK1, S1PR3, SZRD1, DIAPH2, SYNE3, DAB2IP, HDLBP, CHLSN, H2AC25, POLR3B, ATXN2L, HFE, DPH3, SELENON, MAP3K12, RAB3A, ISG15, SCYL1, SLC10A7, GPR176, PTCH1, NME2, NAMPT, GCG, DACT3, PRR27, PRDX2, ACER1, FAR2, FUOM, COL5A3, KCTD15, CD59, FHIP2A, PDXDC1, FGD4, NYNRIN, AP1G2, HIF1A, UHRF2, FOXS1, CA11, SMCO4, PF4, TLR4, C12orf57, WDR33, PDLIM5, EFNA1, INHBA, LPIN3, DSP, NTMT1, ADM2, MYH10, COL6A2, MAPK13, MAP2K3, GJC2, OC90, MFSD8, ZNF623, DPM2, MN1, ANKDD1A, PDK3, ADGRG6, FKBP10, MTFMT, PALM3, KCTD21, PIP5KL1, TMUB1, CPNE8, ELOVL6, PGGHG, DPYSL2, ZYX, FRMPD4, PSCA, PDE8A, GNPNAT1, MEIS2, IL17RA, SCARA3, PARP14, CTSC, MALL, NPDC1, EEIG1, INVS, LRFN3, CASP2, MCFD2, LGALSL, RHOJ, PIGH, EPHA3, ZCCHC2, STAC, IFITM3, STK39, TPM4, CIMAP1B, SPSB4, PHYHIP, ALCAM, RAP1B, AGTPBP1, C2CD2, NDFIP2, GJA3, SEC23A, SLIT2, TMPRSS6, LRRC71, CREB3L2, CFAP251, GPR152, LRRC59, TMEM200B, HSH2D, GREM2, BMPER, DAW1, NEDD9, ARAP3, FLI1, ADGRL2, NPR1, PLEKHH3, TXNDC11, CYB5D1, FAM234B, EIF4EBP1, DGKH, MBD1, PRKCA, IDE, RBM3, CSPG4, SLC35A2, NME1, CPEB2, EVA1A, ASB1, GLCCI1, TIPARP, TNFRSF14, NAAA, LPAR1, ST6GALNAC3, LIMS2, GOLGA2, RELN, ENTPD5, STYX, HEBP1, SNX9, SGK1, EGFLAM, SNAPC3, KLHDC3, CLDN12, SCN3A, ARID3A, THSD4, KCTD9, SFXN2, RASGRP1, ARHGAP44, JMJD6, DENND3, STT3A, FGD6, PSMG1, C1orf54, IFI35, LRCH2, PRPSAP1, RNF112, CAMK1, PTPN13, TBC1D8B, PDE5A, EFCAB12, KRT34, KRTAP10-7, PGA3, ZFP36L2, P2RX2, CLEC14A, SFRP1, KRT73, CAVIN3, SLC30A5, PDIA5, API5, TRIB2, RNF207, RAP1GDS1, CNRIP1, INTS1, KLK1, SRM, FABP5, BDNF, STAT1, CBLN3, SLC1A4, FAM110D, ATP10D, FOXL1, SYT7, ANXA9, ZFHX4, GK5, FEM1B, FRMD4A, KLHL42, RHOC, MYCT1, HACL1, YIF1A, REXO2, DOK4, KCNK6, NPC1L1, ERCC6, ZCCHC24, TMTC3, SLFN11, ERCC2, VPS4A, COMTD1, PMAIP1, AKIRIN1, TMED5, DCAF8L2, IFNE, SIGMAR1, SYS1, NFS1, PRSS2, PLP1, USP53, FBXL15, GREM1, ZC3HAV1, PNP, CIDEC, NCOA7, RSPH9, RPL22L1, PRKCZ, NAPG, IGFBP7, AKT3, GNG10, ZFAND3, RAB3B, SDR42E1, HNF1B, NDNF, TMEM214, CLDN1, SGPP1, GCAT, GCH1, RSU1, MEIS3, COMMD7, CAP1, FXYD5, FAM219A, IGF2BP1, PPP1R18, ELOVL4, COPG1, MGLL, MAPK7, C16orf95, SPRY4, LCMT1, WWC3, CAMTA2, FLT3LG, ZNF275, HYCC1, SSX5, TBX18, SMIM14, ANXA8L1, SLC6A6, KITLG, ACTR2, FUT4, DOCK7, FGF2, EXT1, ANPEP, MOB3A, MTMR11, RAP1GAP2, CCDC122, AXL, SURF4, FMN2, SLC25A1, PAEP, GZMM, NT5DC2, RASAL1, BZW1, RARB, GPR88, ELL, MASP1, GRK5, PLPPR2, MICAL2, RNF212, CCL2, TOR2A, PIM1, MARVELD2, LPIN2, MDGA1, SERPINA3, TAFA5, PRSS35, MANSC1, SLC14A2, MYO1E, PDE4A, PTPRM, TLCD3A, PARP9, SRXN1, RPE, PPIB, DCTN1, YDJC, PCNX4, SLC2A10, SERPINB6, NGF, SLC38A12, DUSP6, HRH1, SH3RF3, PEX13, GLG1, DEFB124, HACD4, TNFRSF11B, SLC25A51, ADAM9, PYCR1, SEC61A1, PLEKHH2, BET1L, IFNGR2, HBA2, STX17, YARS1, FKBP1B, BAMBI, CATSPERG, TUBG1, ALG3, FAM50A, SLC25A32, IFNAR2, P3H3, ZDHHC13, CCDC110, GUK1, CYSTM1, COQ10B, ZDHHC2, MYG1, CIB3, DGKI, ARFGEF2, SLC1A1, IFIT3, RUSC1, CSRP1, CC2D2A, CAMK2D, NUDT4, COPB1, NACC2, CBX6, NOBOX, PRCD, INKA2, SPATA6L, KRT23, CHCHD7, KRTAP3-1, SHMT2, PNPLA7, FAM177A1, TMEM170A, NIT2, SLC30A7, SCAND3, KRTAP22-1, BZW2, USP14, MXD1, SLIT3, PDGFRB, WARS1, LPCAT1, CBLB, EPRS1, PPAN, OTUB1, KLF7, FBLN5, FLYWCH1, BNIP3L, ISCA1, PURG, PENK, ETHE1, STK33, LDOC1, RFNG, HCRTR1, RHOD, GOLGA1, AGRN, MAFF, PROCR, ERP27, KIF5A, RUFY4, DGAT2, DEFB130A, FOXP1, CDIN1, RCOR2, AMPD2, INTS13, CIDEB, ADAMTS1, ARMC12, CEND1, NECAP2, SLC37A3, QSOX1, TNRC18, ARCN1, RELL2, TFEB, IL17RC, PHGDH, CCNK, H2AJ, RAD1, L3HYPDH, PTGS2, FKBP11, TKT, ENTPD7, TMEM243, KCNQ5, SEC22A, SSH1, ECE1, IKBKE, APBB1IP, OSTN, NME4, NCKAP5, VSTM2A, DDX19B, SEC63, P3H4, PNMA2, FZD4, SCFD1, HPX, HACE1, AASS, PFKP, TMEM217, EMP1, IFIT1, TRPC4AP, SLC9A5, OSBPL9, VPS13A, PCOLCE, MTX1, SLMAP, IER3, B9D1, DIAPH1, ACAT1, SEC13, CXCL12, IL1B, ADGRD1, LDHA, IRAG1, HDAC7, ANGPTL1, GULP1, NAALADL2, TMEM268, MYOF, ATP11C, PLD2, MYADM, SIRT5, MRTFA, RASIP1, RABGAP1L, CXCL1, PPP1R15B, LARP1B, ADAMTS3, UPK1A, SSU72, ARPC5, PSKH1, HIKESHI, ATL1, MSR1, CLEC3B, SLC25A4, IL3RA, SLC16A7, ANKS1B, GALNT3, CSGALNACT1, CPT1C, MGP, TRABD2A, SQOR, PIGZ, CCDC88C, FUT1, ZFP64, SDCCAG8, ABCC9, ATP8B1, ZMYND15, ITGA2, VPS25, HTR7, CITED2, APLP2, HBQ1, TREX2, WIPI1, CCDC159, FBXL18, CXorf49B, DNAJC10, NUAK2, MOV10, GATA6, GGT7, ELOVL5, ALDH2, KCNJ8, GEMIN7, LXN, LMAN1L, BGN, PELO, OAT, KLHDC7B, LAT, KCTD20, IGF2BP3, TOR3A, CARMIL1, SLC36A1, ST3GAL6, SQLE, GPRC5A, FOXD1, CTPS1, ITPRIP, KIN, GSTM5, AIMP1, SNAPC2, SLC35B3, EIF6, BLVRB, GCN1, PPM1J, LURAP1L, IGFBP4, IFT20, LYPD1, SUFU, TRIP11, SYTL1, PISD, HCCS, PTP4A1, P2RX4, CLPP, NR3C1, FKBP14, MCEE, TLE2, EFEMP1, ZNF532, PLAGL1, KLF9, NREP, KRT9, SRPRB, CPOX, SNX11, CHGA, TRAK1, TRPC4, PPARG, OAF, BAG4, NUPR1, CTTN, RAB2B, NEUROG3, SPP1, CLDN11, MAX, NOX4, CD109, COL22A1, TTC39B, RAB29, SCARB1, P2RX3, SRGN, C9orf50, VWA8, AKR1B15, ECE2, GPX8, NRP1, RCN3, RTN3, SDC4, BEND3, PDXK, IGF2BP2, AFF1, ASL, ILK, RARS2, SAMD3, EML4, SMYD2, ASTN2, PMM1, GOLGA6L7, EBF1, MC1R, ALDH1L2, BPTF, AKAP12, FAM114A1, ACACA, ZDHHC9, ANO7, DNM1L, ADAM33, SLC31A1, NUDT21, BASP1, CDK7, LITAF, SSR1, MIA2, MBP, SRGAP1, TOR1AIP2, ST3GAL2, FIP1L1, AACS, FKRP, MLKL, MAP3K1, MYOCD, VASN, FZD2, KRT19, WASF1, SSBP4, PHKG1, DACH2, COPA, HEPACAM, DOCK11, TADA1, GFRA3, ATP8B2, TNFSF15, SLC27A3, C1QTNF6, COPZ2, GPR146, TRAM1, NFXL1, LTBP4, MAP3K7CL, KCTD6, HS1BP3, NR2F2, SLC9A1, RGS10, H1-1, FOXD2, PRKAA1, UBE2V1, TRERF1, FERMT2, NXPH4, MVB12A, SEC24D, PARP12, MAPK11, TRPM3, COL4A1, EBPL, MPV17, PLOD3, SLC39A7, BMS1, LLGL2, GK, PCOLCE2, GCLC, OXCT1, LTBP3, ISG20, ANKRD37, CNN1, ENDOD1, SLC35D2, GFPT1, FOXF2, GRB14, KRTCAP2, CFAP36, MICU3, ADAM23, LTBP1, KRT18, KDELR1, FAM131A, GLMP, CD8A, OR5C1, COL5A1, IARS1, ASAP1, ZAN, LCE1A, ATP2B4, PLEKHG4, EHD2, UBE2K, PLAC9, OPHN1, SCUBE3, BST1, DYRK3, CYP21A2, TCF7L1, PTGER1, TSPAN14, OR5V1, IL18, ANKH, OR52B2, ASXL1, C6orf132, GABPB2, FNBP1, SNX25, SACM1L, SCAMP5, PPP2R5A, NFIA, GSTP1, CACNG7, MICB, FAM43A, MYH15, FMNL2, KLHL5, HYI, XAF1, JTB, PERP, HAS3, SLC16A12, CDKL1, FCHO1, SCRN1, TMEM14B, TMCO4, CDC42EP2, CHSY1, ANKFN1, PFN3, SLC68A1, GNG12, NIPAL1, CYB561, HMCN1, ASPN, ARHGEF16, BNIP1, IL6, KRT14, GBGT1, FGFR1, XBP1, BAIAP2L2, AP1S3, EVA1C, SERP1, IKBIP, TCP11, TMC4, AP3S1, GOLGA5, RASL10B, SAR1A, LRRC49, LOXL2, SARM1, RAB39B, FCGR2A, BCL11A, SLC2A14, PRRT3, ZDHHC14, TBXA2R, WDR36, PANX3, PPP1R14A, RAP1A, EDNRA, ACTL10, TENT5B, TMEM167B, YAP1, LMAN1, DOK1, ZC3H12C, PCNP, S1PR2, EGLN1, MEDAG, CYB5R2, SNCG, SMAGP, NOS3, GPSM3, SCARF2, GPR158, CXCL2, AGMO, FHL2, ASB10, NIPAL2, OAZ3, SPAG4, ALDH18A1, CCNYL1, OSCP1, RDH10, REEP4, ELOC, GLIS3, TRIM37, SLC27A5, ABCB9, ETV6, GNB4, TMEM43, ADH5, NIBAN1, MACIR, TM4SF1, PDE4C, CAB39, OPLAH, ACER3, PABPC4L, COL8A1, IL1A
Column: mmc2.xlsx-Up_DMD_HC_CD56neg_vs_CD56pos-GeneName

Paper: PMC11625291 (part 1 of 5)
